Paper: PMC10841018
Source: Rummagene, which extracts columns of genes from supplementary tables. Genes are given as human symbols even where the study used another organism, and not in the table's order.

Column: KEPI_A_2309826_SM3192.xlsx-TableS1_TF_AUCvals_Table-TF_Name
Genes (164): AHR, AR, ARNT, ATF1, ATF2, ATF3, ATF4, ATF7, BATF, BCL11A, BCL6, BHLHE40, BRCA1, CBFB, CEBPA, CEBPB, CEBPD, CEBPG, CREB1, CREB3, CREB3L1, CREM, CTCF, CTCFL, CUX1, E2F1, E2F4, E2F6, E2F7, E2F8, E4F1, EBF1, EGR1, ELF1, ELF3, ELF4, ELK1, ELK4, ERG, ESRRA, ETS1, ETV1, ETV4, ETV5, ETV6, FOS, FOSL1, FOSL2, FOXA2, FOXP1, GABPA, GATA1, GATA2, GATA3, GFI1B, GMEB1, HES1, HINFP, HLF, HNF4A, HNF4G, HOMEZ, HSF1, IRF1, IRF2, IRF4, JUN, JUNB, JUND, KLF1, KLF13, KLF16, KLF5, KLF6, MAFF, MAFK, MAX, MAZ, MBD2, MEF2A, MEF2C, MEIS2, MITF, MLX, MNT, MXI1, MYC, NEUROD1, NFE2, NFE2L2, NFIA, NFIL3, NFYA, NFYB, NFYC, NKX2-1, NR2C1, NR2C2, NR2F1, NR2F6, NR3C1, NRF1, PAX5, PBX2, PBX3, PKNOX1, PLAG1, POU2F2, PPARG, PRDM1, RBPJ, RELA, RELB, REST, RFX1, RFX3, RFX5, RUNX1, RUNX3, SMAD4, SMARCC1, SMARCC2, SP1, SP2, SP5, SPDEF, SPI1, SREBF1, SRF, STAT1, STAT2, STAT3, STAT5A, TAL1, TBX21, TCF12, TCF3, TCF7, TCF7L2, TEAD1, TEAD3, TFAP4, TFDP1, TFE3, THAP1, THRB, TP73, USF1, USF2, YY1, YY2, ZBED1, ZBTB33, ZBTB7A, ZEB1, ZFX, ZHX1, ZKSCAN1, ZNF143, ZNF148, ZNF263, ZNF282, ZNF652, ZNF740
